Paper: PMC10282030
Source: Rummagene, which extracts columns of genes from supplementary tables. Genes are given as human symbols even where the study used another organism, and not in the table's order.

Column: 41598_2023_36867_MOESM1_ESM.pdf-1-Protein
Caption: groups, 2694 peptides were identified, corresponding to 721 distinct parent proteins (see supplemental Table **3**)  Supplementary Information
Genes (15): ACTA1, ACTB, AP2B1, APOC3, APOF, BIN2, C1QB, CALD1, CASS4, CD99, CFB, CMIP, CNN2, CNST, SERPINF2

Column: 41598_2023_36867_MOESM1_ESM.pdf-4-Protein
Caption: groups, 2694 peptides were identified, corresponding to 721 distinct parent proteins (see supplemental Table **3**)  Supplementary Information
Genes (16): FLNA, FYB1, FZD8, HSPB1, IGF2, INS, INSM1, IRF1, ITIH4, JUND, LASP1, LPP, LRBA, LTBP1, MGP, MMRN1
